Paper: PMC7886791
Gene lists read by software from the paper's tables and supplementary files (Rummagene). Names were converted to human gene symbols, whatever the organism studied; row order is not kept.

Column: fgene-12-632761.nxml--Gene_symbol
Caption: types, which was similar to other data methods. We selected 16 genes, shown in **Table 5**  The basic information of top 16 genes on feature selectionAFAP1L2CREB3L4HOXB13KLK3PLCB2RC3H1TMEM176ATMPRSS2WT1CCL16CDH17H3F3CHNF1AKLK2SLC45A3STEAP2
Genes (16): AFAP1L2, CCL16, CDH17, CREB3L4, H3-5, HNF1A, HOXB13, KLK2, KLK3, PLCB2, RC3H1, SLC45A3, STEAP2, TMEM176A, TMPRSS2, WT1
